Paper: PMC7419739
Source: Rummagene, which extracts columns of genes from supplementary tables. Genes are given as human symbols even where the study used another organism, and not in the table's order.

Column: mmc2.xlsx-differentially_expressed_genes-gene_id
Caption: analysis (PCA), with 92 genes differentially expressed between the two groups (Figures 3B–3D and **Data S1**)  Data S1. ▪▪▪
Genes (82): ADAMTS12, ADK, ADM, ALG3, ANKRD45, APOA2, ARMCX1, BEX1, CALML4, CCDC47, CDK10, CEP85L, CHCHD2, CINP, COL4A2, CPNE1, CREB3, CSNK2A1, CXCL11, DARS2, DEF8, DYNLRB1, EDEM2, ELOC, ERLIN1, FCF1, FIS1, GMPS, GOT2, GTPBP4, HYOU1, KIAA0319L, KMT5B, LARP7, METTL23, MPZL2, MRPL17, MRPL41, NDUFAF3, NDUFB8, NDUFS1, NGLY1, NME1, NOS3, OSER1, OST4, PBRM1, PHF23, PIGT, PNO1, POLR3A, PPDPF, PPRC1, PRNP, PSMB5, PTDSS1, RABAC1, RASSF7, RNASEH2C, RNF4, RPL24, RPL7A, RPRD1B, SEPHS2, SLITRK4, SMIM11, SPATA20, SRA1, STMP1, TAF10, TEX10, TF, TM9SF2, TMEM237, TMEM258, TTI1, TTI2, UGT2B7, ZFP82, ZNF28, ZNF700, ZSWIM1

Column: mmc2.xlsx-differentially_expressed_genes-gene_name
Caption: analysis (PCA), with 92 genes differentially expressed between the two groups (Figures 3B–3D and **Data S1**)  Data S1. ▪▪▪
Genes (86): ADAMTS12, ADK, ADM, ALG3, ANKRD45, APOA2, ARMCX1, BEX1, CALML4, CCDC47, CDK10, CEP85L, CHCHD2, CINP, COL4A2, CPNE1, CREB3, CSNK2A1, CXCL11, DARS2, DEF8, DYNLRB1, EDEM2, ELOC, ERLIN1, FCF1, FIS1, GMPS, GOT2, GTPBP4, HYOU1, KIAA0319L, KMT5B, LARP7, METTL23, MPZL2, MRPL17, MRPL41, MT-ATP8, MT-CO2, MT-ND1, MT-ND4L, NDUFAF3, NDUFB8, NDUFS1, NGLY1, NME1, NOS3, OSER1, OST4, PBRM1, PHF23, PIGT, PNO1, POLR3A, PPDPF, PPRC1, PRNP, PSMB5, PTDSS1, RABAC1, RASSF7, RNASEH2C, RNF4, RPL24, RPL7A, RPRD1B, SEPHS2, SLITRK4, SMIM11, SPATA20, SRA1, STMP1, TAF10, TEX10, TF, TM9SF2, TMEM237, TMEM258, TTI1, TTI2, UGT2B7, ZFP82, ZNF28, ZNF700, ZSWIM1
